Paper: PMC12584525
Source: Rummagene, which extracts columns of genes from supplementary tables. Genes are given as human symbols even where the study used another organism, and not in the table's order.

Column: 13567_2025_1621_MOESM11_ESM.xlsx-thymocyte_markers-gene_name
Genes (80): BCL2L11 BLK CCL5 CCR7 CCR9 CD19 CD1B CD1D CD2 CD200 CD247 CD28 CD3D CD3E CD4 CD40 CD40LG CD69 CD8A CD8B CD9 CTLA4 CXCR3 EGR2 EIF3I EOMES ETV5 FOXO1 FOXP3 GATA3 HMGB2 ICOS ID3 IFIT1 IKZF2 IL2RA IL33R IL4 IL6R IL7R IRF7 ISG15 JAML KLF2 KLRB1 KLRK1 LCK LEF1 MAF MX1 NKG7 PAX5 PCLAF PCNA PRF1 PRKCH PTCRA PTPRC RAG1 RAG2 RORC RUNX3 S100A4 S100A6 S1PR1 SATB1 SELL SOX13 STAT1 STAT4 STAT5A TBX21 TNFRSF18 TNFRSF4 TNFRSF9 TOX2 XCL1 ZBTB16 ZBTB7B ZNF683

Column: 13567_2025_1621_MOESM11_ESM.xlsx-thymocyte_modules-id
Genes (1212): A2M AAAS ABHD11 ACER3 ACOT4 ACOT7 ACSL4 ACTG1 ADA ADK AHCTF1 AHCY AHR AHSP AK6 AKAP12 AKAP5 ALAS2 ALDH16A1 ALDH18A1 ALDH3A2 ALOX5AP ALYREF AMD1 AMH ANGPT2 ANLN ANXA1 ANXA2 ANXA6 AOPEP APCS APP AQP3 AREG ARG1 ARHGAP11A ARHGAP33 ARHGAP5 ARHGEF28 ARID5B ARL4A ARL4C ARL6IP1 ARSG ASF1B ASNS ASPM ASRGL1 ATAD2 ATAD5 ATF3 ATF5 ATG3 ATIC ATP1B1 ATP5MC1 ATP5MC3 ATP5MK ATP8A2 ATP8B4 AURKB AVP BACH2 BAG2 BANF1 BARD1 BATF3 BAZ1A BBS7 BCAR3 BCL2A1 BCL6 BCL7A BEX1 BEX3 BEX4 BICD1 BICDL1 BIN1 BIRC5 BLK BLM BLVRB BMF BORA BRCA1 BRI3BP BST2 BTG3 BTK BUB1 BUB3 C18orf54 C1QBP C1orf21 C9orf40 CA1 CA2 CA4 CACNA1D CACNG4 CACYBP CALM3 CALR CALY CAPG CASP10 CASP8AP2 CASS4 CATSPER1 CAVIN3 CBLB CBX2 CBX5 CCDC167 CCDC181 CCDC28B CCDC34 CCDC50 CCDC59 CCDC88A CCL4 CCL5 CCNB1 CCNB2 CCNB3 CCND2 CCNE2 CCNF CCR4 CCR5 CCR7 CCR9 CCSAP CCT3 CCT4 CCT5 CCT7 CD151 CD1E CD200 CD22 CD244 CD247 CD28 CD2AP CD302 CD40LG CD5 CD58 CD69 CD70 CD8B CD9 CD96 CDC20 CDC25B CDC25C CDC42EP3 CDC45 CDC6 CDCA2 CDCA3 CDCA4 CDCA5 CDCA7 CDCA8 CDH1 CDH24 CDK1 CDK2 CDK2AP1 CDK4 CDK5RAP2 CDK6 CDKN1C CDKN2C CDKN3 CEBPB CEMIP2 CENPA CENPE CENPF CENPH CENPI CENPL CENPM CENPN CENPS CENPT CENPU CENPW CEP128 CEP290 CEP44 CEP55 CEP72 CEP78 CEP83 CFAP44 CHAF1A CHD7 CHPT1 CHST3 CIP2A CISH CIT CKAP2 CKAP2L CKAP5 CKS2 CLDN5 CLEC11A CLIC4 CLSPN CMPK2 CMSS1 CNNM1 CNTLN COCH COL19A1 COL4A2 COL5A2 COL6A1 COMTD1 COX5A CPOX CPPED1 CPXM1 CRTAM CSF1R CSPP1 CSRP1 CST3 CST7 CTCF CTLA4 CTPS2 CTSC CTSH CTSS CXCR3 CXCR6 CXXC1 CXXC5 CYC1 CYCS CYTH4 CYTIP DAAM1 DAPL1 DCTPP1 DDAH2 DDC DDIT4 DDX21 DDX39A DDX60 DEK DEPDC1 DEPDC1B DEPP1 DEPTOR DGKH DHDDS DHRS3 DHX58 DIAPH3 DIPK1A DIS3 DKC1 DLGAP5 DMD DNA2 DNAJC2 DNAJC9 DNMT1 DNPH1 DNTT DSCC1 DTL DTYMK DUSP2 DUSP4 DUSP5 DUSP6 DUT DYNLL1 E2F1 E2F2 E2F3 E2F7 E2F8 EBNA1BP2 ECT2 EEA1 EFCAB11 EGR1 EGR2 EIF1AX EIF2AK2 EIF2S2 EIF3B EIF4A1 ELOVL3 ELOVL4 ENAH ENC1 ENO1 ENO3 ENPP1 ENPP4 EOMES EPB42 EPCAM EPOR EPRS1 EPSTI1 ERG ERH ESPL1 ETS2 ETV5 ETV6 EVA1A EXO1 EXOSC4 EXOSC5 EZH2 FABP3 FABP5 FABP6 FADS1 FADS3 FAM110A FAM111A FAM185A FAM209B FANCD2 FANCI FANCM FASN FBL FBXO5 FCER1A FCER1G FCRL6 FES FFAR2 FGL2 FJX1 FKBP3 FKBP4 FKBP5 FLAD1 FLNA FLT3 FMO5 FN1 FOS FOXO1 FOXP3 FSCN1 FUS FUT7 G2E3 GADD45B GADD45G GALE GALNT3 GALNT7 GAPDH GAPT GAR1 GATA3 GCSAM GCSAML GEN1 GFI1 GFI1B GGA2 GGCX GGH GHSR GIMAP4 GINS1 GINS2 GINS4 GJB6 GKAP1 GLCCI1 GLIPR1 GLIPR2 GLUL GMNN GMPS GNG10 GNL3 GNLY GNMT GOT2 GPATCH4 GPN3 GPR155 GPR160 GPR161 GPR171 GPR183 GPR34 GPR35 GPR37 GPSM2 GPX1 GRK3 GSAP GSPT1 GSTO1 GTPBP8 GXYLT2 GZMA GZMH GZMK H1-0 H1-3 H1-4 H2AC12 H2AC20 H2AC21 H2AC6 H2AZ1 H2AZ2 H2BC21 H3C6 HACD1 HAT1 HAVCR2 HBM HDAC2 HDAC9 HDGFL3 HEBP1 HELLS HERC5 HERC6 HES1 HHEX HHIP HHLA2 HINT1 HJURP HLA-DOB HLA-DRA HLTF HMGA1 HMGB2 HMGN2 HMMR HNRNPA2B1 HP1BP3 HPGDS HPRT1 HS3ST3B1 HSP90AA1 HSP90AB1 HSP90B1 HSPA6 HSPA8 HSPA9 HSPBP1 HSPD1 HSPE1 HSPH1 HTRA1 HUS1 HVCN1 ID1 ID2 ID3 IDH2 IDI1 IFI30 IFI44 IFI6 IFIH1 IFIT1 IFITM3 IFNGR2 IFRD2 IFT74 IGFBP2 IGFBP4 IKZF2 IKZF4 IL10RA IL21R IL23R IL26 IL2RA IL33R IL6R IL6ST IL7R ILF2 INCENP INMT INPP1 INTS1 IPO5 IQGAP2 IRAK3 IRF1 IRF5 IRF7 IRF8 ISG15 ISG20 ISOC1 ISYNA1 ITGA1 ITGAM ITGB7 ITM2A ITM2C IVD JAML JCHAIN JDP2 JPT1 KCNA3 KCNQ4 KCTD17 KDSR KIAA0586 KIF11 KIF14 KIF15 KIF18A KIF18B KIF20A KIF20B KIF22 KIF23 KIF2C KIF4A KIFC1 KIT KLF2 KLF6 KLHL8 KLK7 KLRB1 KLRD1 KLRK1 KMT5A KNOP1 KNTC1 KPNA2 KPNB1 LAG3 LAIR1 LAP3 LAPTM4B LARS1 LAT2 LAX1 LAYN LCN8 LCP1 LDHA LDLRAD3 LGALS1 LGALS3BP LGALSL LGMN LIG1 LIN54 LITAF LMNB1 LMO2 LPAR3 LPGAT1 LPL LRRC8C LSAMP LSM2 LSM3 LSM4 LSM6 LSM8 LY6D LYAR LYSMD2 LZTFL1 MACROH2A1 MAD2L1 MAD2L2 MAF MAGOHB MAL MAMDC4 MANF MAP3K8 MAP4K4 MAP7 MARCKS MASTL MAZ MBP MCFD2 MCM10 MCM2 MCM3 MCM4 MCM5 MCM6 MCM7 MCUR1 MDH1 MDH2 MDK MDM2 MDN1 MED8 MELK METRNL METTL26 MFNG MGMT MGST1 MIER1 MIF MIS18A MIS18BP1 MLLT11 MMS22L MND1 MNDA MNS1 MPDZ MPHOSPH10 MPHOSPH9 MPZL2 MRPL11 MRPL20 MRPL27 MRPL55 MRPS25 MRPS26 MRTO4 MS4A2 MSH2 MSH6 MT-ND1 MT-ND6 MT3 MTBP MTF2 MTFR2 MTHFD1 MTHFD1L MTSS1 MX1 MX2 MXD3 MYB MYBBP1A MYBL2 MYC MYCN MYEF2 MYL4 MYO1G MYOM1 MZB1 NAA50 NAB2 NANS NAP1L1 NAPSA NASP NCAPD2 NCAPD3 NCAPG NCAPG2 NCAPH NCAPH2 NCBP2 NCF4 NCR1 NDC80 NDE1 NDFIP1 NDST3 NDUFA11 NDUFAB1 NDUFB6 NDUFV1 NDUFV2 NEB NEDD1 NEDD4L NEIL3 NEK2 NEK6 NET1 NEURL1B NFATC1 NFE2 NFKBIA NFKBID NFKBIZ NIBAN1 NIN NIP7 NKG7 NKX3-1 NLRP3 NME1 NME2 NMUR1 NOLC1 NOP56 NOP58 NOTCH3 NPM1 NPM3 NPR3 NPY NQO2 NR4A1 NR4A2 NR4A3 NRCAM NREP NRP1 NRP2 NSD2 NT5C NTMT1 NTRK1 NUAK2 NUCKS1 NUCLEOLIN NUDC NUDT5 NUF2 NUP210 NUPR1 NUTF2 NXT2 OAS1 OAS2 ODC1 ODF2 OGFRL1 OLFM2 OR51E1 ORAI3 ORC1 ORC6 OXCT1 P2RX1 P2RX2 P2RY8 PA2G4 PABPC1 PABPC4 PADI2 PAG1 PAGE4 PAICS PAK1IP1 PALM2AKAP2 PARD3B PARP1 PARP14 PARPBP PARVB PBK PCLAF PCNA PDCD5 PDE4B PDE4D PDHB PDIA6 PDK1 PDXK PELO PFKL PFKP PGM2 PHACTR2 PHB1 PHGDH PIF1 PIK3CD PIMREG PINX1 PKMYT1 PLA2G4A PLCG2 PLEK PLIN2 PLK1 PLK4 PLP2 PLTP PMAIP1 PMEPA1 PNP POC1A POLA1 POLD1 POLD2 POLD3 POLH POLQ POLR1G POLR2F POLR2I POU2AF1 PPA1 PPA2 PPID PPP1CC PPP1R14B PRC1 PRDM1 PRDM16 PRDX1 PRDX2 PRDX3 PRDX4 PRDX6 PRIM2 PRR11 PRSS2 PRTFDC1 PRXL2A PSAT1 PSMA3 PSMA5 PSMA7 PSMC3IP PSMD1 PSMD14 PSME2 PSMG4 PSRC1 PTBP1 PTCRA PTGES3 PTGR1 PTGS1 PTMA PTPMT1 PTPN6 PTPRF PYCARD PYCR1 PYGO1 QRICH1 RAB27B RACGAP1 RAD18 RAD21 RAD51 RAD51AP1 RAD54L RAG1 RAG2 RALY RANBP1 RANGAP1 RAP1GAP2 RARRES1 RASA3 RASGEF1A RASSF4 RBBP7 RBBP8 RBL1 RBMX RCAN3 RCC2 RCSD1 REEP4 REL RELB RELL1 RETNLB RETREG1 REXO2 REXO5 RFC1 RFC2 RFC3 RFC4 RFC5 RFTN1 RGCC RGS1 RGS16 RGS18 RGS19 RGS2 RHAG RHCE RHEB RHEX RHNO1 RHOU RMI1 RMI2 RNASEH2B RNF122 RNF125 RNF150 RNH1 RORA RORC RPA2 RPA3 RPF2 RPIA RPL13 RPL17-C18orf32 RPL21 RPL24 RPL28 RPL3 RPL36A-HNRNPH2 RPL4 RPL7A RPL7L1 RPLP0 RPP25 RPS12 RPS15 RPS17 RPS18 RPS2 RPS20 RPS27L RPS4X RPS6 RPS8 RPSA RRM1 RSAD2 RSL1D1 RTKN2 RUNX2 RUNX3 RUVBL1 S100A1 S100A10 S100A11 S100A4 S100A6 S1PR1 SACK1D SAE1 SAMD9 SAMHD1 SAMSN1 SASS6 SCD5 SCML2 SCML4 SELENOH SELENOP SELENOS SELL SEPTIN11 SERBP1 SERHL2 SERPINB1 SERPINB10 SERPINF1 SF3A3 SFMBT2 SFR1 SGK1 SGO1 SGO2 SH3BP4 SHCBP1 SHMT1 SIVA1 SKA1 SKA2 SKA3 SKIL SKP2 SLAMF6 SLC16A7 SLC1A4 SLC1A5 SLC20A1 SLC25A42 SLC25A5 SLC29A1 SLC35D1 SLC39A6 SLC3A2 SLC45A3 SLC66A3 SLC7A5 SMC1A SMC2 SMC3 SMC4 SMC6 SMIM35 SMPDL3A SMS SNCG SNRPA SNRPA1 SNRPB SNRPD1 SNRPE SNRPF SNRPG SNX10 SNX22 SNX29 SNX9 SOCS1 SOCS3 SOD2 SORBS2 SOWAHA SOX13 SOX5 SOX6 SPART SPATS2L SPC24 SPC25 SPDL1 SPI1 SPINK4 SPINT2 SRGN SRM SRSF3 SRSF7 SSR4 SSRP1 ST3GAL6 ST6GALNAC4 ST8SIA4 STAT4 STIL STMN1 STMN3 STPG4 STRADB STRIP2 STX11 SULT1A3 SURF2 SUV39H2 SUZ12 SWAP70 SYNCRIP SYNE2 SYT8 SYTL3 TAGAP TAL1 TCF19 TCP1 TEKT5 TENT4A TENT5A TERF1 TEX30 TFDP1 TFDP2 TFEC TFRC TGFB1 TGFBI TGFBR3 TGM2 THBD THUMPD1 THYN1 TIAM1 TIFA TIGIT TIMELESS TIMM50 TIMM8A TIMP1 TIPE1 TIPE3 TIPIN TJP1 TK1 TKT TM6SF1 TMEM107 TMEM129 TMEM181 TMEM254 TMEM71 TMPO TMSB10 TNF TNFRSF1B TNFRSF4 TNFRSF9 TNFSF11 TNIP3 TNNI2 TNRC18 TOMM40 TONSL TOP2A TOPBP1 TOX2 TP53 TPI1 TPM4 TPX2 TRAF4 TRAF5 TRAIP TRERF1 TRIB1 TRIB2 TRIM10 TRIM37 TRIM58 TRIP13 TROAP TSPAN13 TSPAN2 TSPAN5 TSPO TST TSTD1 TTC39B TTK TTLL12 TUBA1B TUBA4A TUBB TUBB2B TUBB4B TUBG1 TXK TXNDC5 TXNIP TYROBP UBALD2 UBD UBE2C UBE2S UBE2T UCP2 UHRF1 UMAD1 UNC5C UNG UQCRQ USP1 USP24 UTP20 UXT VARS1 VAT1 VAV3 VCAM1 VCL VDAC1 VIM VMP1 VPREB1 VRK1 WDHD1 WDR18 WDR4 WDR5 WDR76 WEE1 WNT10B XCL1 XKR5 XPO5 XTBD1 YBX1 YBX3 YEATS4 YWHAQ ZBTB38 ZBTB45 ZC3H12D ZCCHC8 ZFP36L1 ZGRF1 ZNF367 ZNF462 ZNF512B ZNF683 ZWINT

Column: 13567_2025_1621_MOESM12_ESM.docx-0-Gene_name
Genes (22): BLK CCL5 CD163L1 CTLA4 ETV5 FHL2 GATA3 IRF7 ISG15 KLRB1 KLRK1 MX1 NKG7 PCNA PTCRA RAG1 RAG2 S100A4 SOX13 STAT1 TNFRSF18 ZBTB16

Column: 13567_2025_1621_MOESM16_ESM.xls-4_contrasts-eGene
Genes (13): C1R C1S CXCL10 CXCL11 CXCL9 DHX58 FAM167B GBP1 GBP2 HK3 PRND RILPL2 TDRD7

Column: 13567_2025_1621_MOESM16_ESM.xls-MS_specific_contrasts-eGene
Genes (6): DOK3 ETV4 GAREM2 ICAM4 SCARF2 SPHK1

Column: 13567_2025_1621_MOESM16_ESM.xls-1_contrast_only-eGene
Genes (14): ADGRA2 ALDH8A1 ATF3 COL15A1 DYNC1I1 GBX1 GUCA1A INCA1 KCNH3 MNDA RAB7B RD3 SEPTIN5 TEF

Column: 13567_2025_1621_MOESM17_ESM.docx-0-ieGene
Genes (19): ALDH8A1 ATF3 C1R CCR10 COL15A1 CXCL10 DHX58 DYNC1I1 GBP2 GUCA1A HK3 ICAM4 KCNH3 MPO NECTIN1 PRND SCN2B SEPTIN5 SPHK1
